Paper: PMC8788096
Source: Rummagene, which extracts columns of genes from supplementary tables. Genes are given as human symbols even where the study used another organism, and not in the table's order.

Column: 13073_2021_1009_MOESM4_ESM.xlsx-A-Unnamed_1; 13073_2021_1009_MOESM4_ESM.xlsx-B-Unnamed_1
Caption: prostate tissue samples (P < 0.0001, Fig. 2f). Overall, in cohort 1, we identified 20**4**  Additional file 4. Dysregulated circRNAs in cohort 1
Genes (232): ZFY, ATRNL1, CUX1, MORC3, CHD9, CCDC9, MIB1, NAB1, HP1BP3, ATP5F1C, TUT7, KPNA5, RILPL1, CLNS1A, DNAI4, CDK13, PTGR1, DEK, ATXN1, PICALM, UBXN7, SETBP1, ZBTB44, PHKB, RAB6A, XPO1, FBXW4, MCTP2, ZMYM4, CDYL2, ARHGAP5, UTP18, TMEM87A, PNN, PLPBP, MTUS1, HIPK2, SCAF11, ABCC4, PTPRA, TDRD3, KDM4B, POMT1, PTP4A2, RSRC1, LPAR1, SUMF1, CCDC126, RNASEH2B, MKX, AKAP12, TMEM165, CEP350, SRSF4, FGGY, REPS1, FARSA, SVIL, PLEKHM3, PTK2, FBXW7, SLTM, UTRN, NUDC, TET1, CHD6, ECPAS, LIFR, MKLN1, SPIDR, METTL3, FNDC3B, MINDY3, SOS2, ERBIN, ANKAR, ESYT2, RBM23, RAB23, FANCL, VMP1, MGA, NIPBL, ASXL1, PHF21A, SLC45A4, RHBDD1, UBE3A, FBXO7, RCAN3, DNAJC3, CORO1C, GPBP1, ELK4, STK39, UXS1, ZNF577, UBQLN1, BACH1, FAM120A, SLC8A1, SLC38A1, LDLRAD3, TET2, NFATC3, ZNF532, VPS13C, ZNF544, CFLAR, SANBR, ZNF91, RERE, EMB, ZFAND6, CAMSAP1, UIMC1, SATB1, VAMP3, BRWD1, LARP1B, ZNF362, ABHD2, ZKSCAN1, ANKIB1, ANKRD12, ARHGAP10, CSNK1G3, RANBP9, RALBP1, FKBP8, FKBP3, ARHGAP12, DCUN1D4, TULP4, SDF4, SETD3, PCMTD1, MRPS35, FGD6, EXOSC1, SCLT1, TBCEL, MAP3K4, FAT3, RBM33, MAN1A2, ANKRD17, PALS1, ILKAP, LPAR3, DOCK1, MAML3, SLAIN2, RELL1, TERF2, KDM1A, KRABD5, HIPK3, EYA1, ZNF292, SEMA3C, FAM13B, SPPL3, RBM39, ATXN10, MITD1, KIFAP3, ZNF208, BRD10, FCHO2, ASAP1, RHOBTB3, PPP6R2, PDHX, CBFA2T2, GPBP1L1, UBAP2, GON4L, N4BP2L2, RAB3IP, BPTF, RANBP17, ESRP1, FAT1, UBR5, SHOC2, RARS1, ZNF789, APLF, SEC62, ZNF609, ZNF124, PHC3, BMPR2, DOP1B, MED13L, RIMS1, EXOC6B, ACVR2A, ZC3H6, SKIL, CCDC66, AFF1, PARD3, ASH1L, YY1AP1, SCMH1, PSD3, ARHGEF12, RPAP2, LINS1, RNF13, FOXP1, SMC3, SP100, FAM114A2, HERC1, FAM228B, PDE8A, PDLIM5, USP25, EPB41L5, ASPH, HNRNPM, ITGA7, TNPO3, SPECC1, VAPB, ZNF148, CDYL, SMARCA5, BBX

Column: 13073_2021_1009_MOESM5_ESM.xlsx-A_pT_stage-Unnamed_1; 13073_2021_1009_MOESM5_ESM.xlsx-B_GG-Unnamed_1; 13073_2021_1009_MOESM5_ESM.xlsx-C_BCR-Unnamed_1
Caption: with PC aggressiveness: pT stage, Gleason Grade Group (GG), and BCR status (Additional file **5**)  Additional file 5. Association of abundant circRNAs to clinicopathological parameters in RP cohort 1
Genes (233): DEK, METTL3, ANKRD17, KRABD5, ABHD2, TNPO3, SLTM, BRWD1, CEP350, ZMYM4, LINS1, ITGA7, ZBTB44, ZNF532, LARP1B, VMP1, MIB1, PTP4A2, FCHO2, VAPB, CDK13, ASPH, UBXN7, YY1AP1, DNAI4, SCMH1, SDF4, TMEM165, BACH1, CLNS1A, PHC3, HERC1, MKX, EPB41L5, SLC38A1, MAN1A2, HIPK2, KIFAP3, MGA, AKAP12, DNAJC3, CHD9, SFMBT2, LDLRAD3, DOP1B, REPS1, SOS2, ELK4, PPP6R2, RNF13, CHD6, SIRT5, FAM120A, KDM4B, ATXN1, YPEL2, ATP5F1C, HP1BP3, LPAR1, EXOSC1, SMC3, MINDY3, BPTF, PLEKHM3, MORC3, APLF, PDHX, LIFR, RSRC1, SETBP1, RNASEH2B, SRSF4, CFLAR, FAM228B, MED13L, TET2, CUX1, MRPS35, BRD10, SUMF1, FNDC3B, NUDC, ZFY, SEMA3C, ANKRD12, RIMS1, PICALM, SKIL, SPIDR, FAM13B, ZNF362, ZNF789, TET1, EYA1, UXS1, ZNF208, PTK2, ZNF577, SVIL, TUT7, RCAN3, PDLIM5, SEC62, CAMSAP1, DOCK1, FKBP8, FKBP3, FGD6, ERBIN, CDYL, MAP3K4, ANKIB1, PHKB, RARS1, KPNA5, SCLT1, SLC8A1, LPAR3, SCAF11, PARD3, UBQLN1, POMT1, RBM23, ZKSCAN1, HIPK3, STK39, TULP4, GPBP1L1, ARHGAP10, PTPRA, SATB1, RHOBTB3, ZNF91, RPAP2, GON4L, FARSA, RAB6A, SANBR, PCMTD1, MKLN1, UTP18, MAML3, VAMP3, ASH1L, PHF21A, SETD3, PTGR1, VPS13C, PALS1, USP25, ZNF148, UBR5, RANBP17, ABCC4, AFF1, CCDC126, FBXW7, FANCL, SLAIN2, PLPBP, PDE8A, SMARCA5, ZNF544, NFATC3, ZNF124, ASXL1, TDRD3, NAB1, UBE3A, EMC2, BBX, RBM33, FBXO7, TPST1, HNRNPM, ACVR2A, FAT1, PILRB, FOXP1, EMB, FBXW4, SPPL3, CCDC9, RBM39, ZNF292, PNN, RAB3IP, MCTP2, FGGY, CDYL2, ATXN10, UTRN, ARHGEF12, N4BP2L2, RERE, UBAP2, BMPR2, SP100, KDM1A, FAT3, SLC45A4, ECPAS, SHOC2, CSNK1G3, CCDC66, CORO1C, TBCEL, EXOC6B, ANKAR, XPO1, SLF2, TERF2, ZC3H6, ESYT2, ZFAND6, ASAP1, NIPBL, PSD3, ILKAP, MTUS1, RANBP9, RALBP1, DCUN1D4, ARHGAP12, RELL1, UIMC1, SPECC1, ATRNL1, ZNF609, RHBDD1, ARHGAP5, RAB23, GPBP1
